Paper: PMC8421455
Source: Rummagene, which extracts columns of genes from supplementary tables. Genes are given as human symbols even where the study used another organism, and not in the table's order.

Column: 41467_2021_Article_25590.nxml--Unnamed_0
Caption: CX3CR**1**  Immunostaining conditionsIBA1CSF1R0.1% NaBH4 for 30 minCD13AQP4CD206P2RY12CD31
Genes (7): AIF1, ANPEP, AQP4, CSF1R, MRC1, P2RY12, PECAM1
